Paper: PMC6547541 (part 15 of 20)
Source: Rummagene, which extracts columns of genes from supplementary tables. Genes are given as human symbols even where the study used another organism, and not in the table's order.

Column: 13059_2019_1713_MOESM2_ESM.xlsx-Betw_UP-Unnamed_52
Caption: regulatory changes that are invisible to current analytical approaches. Thus, we generated healthy and T**2**  MSigDB enrichments for gene sets with altered centrality. (XLSX 14300 kb)
Genes (5): ZNF385A, POLR2I, TCF7, SSBP3, SNAI2

Column: 13059_2019_1713_MOESM2_ESM.xlsx-Betw_DN-Unnamed_9
Caption: regulatory changes that are invisible to current analytical approaches. Thus, we generated healthy and T**2**  MSigDB enrichments for gene sets with altered centrality. (XLSX 14300 kb)
Genes (430): IARS1, ANXA7, PNRC1, EPOP, PROSER1, ZNF677, PTPN22, FDX1, ESR1, SCRT2, CAVIN1, THOC5, PCSK1, UBA7, NOSTRIN, TRIM9, HAP1, XRCC6, TICAM1, SIRT7, DLK1, SAV1, SIX2, ATP6AP2, PIH1D1, SRSF9, MECP2, LMO4, EIF4E2, FRMD8, RAB11B, VPS72, BCAR1, POLR2A, NUP85, HSBP1, RUNX1, KARS1, CBX4, JUN, LSM14A, TP53INP2, MATR3, EDC3, SNRPN, PPM1G, PRDM16, ELK3, SOD2, CTNNA2, KCNH1, TRIM5, ZNF710, TCF3, SEMA3E, SNCA, CHST1, ZC3H12A, TMEM203, TFE3, MYC, CCNE1, NFE2L2, HSF1, POLR2H, CTHRC1, C1orf198, ARRB2, KCNS3, ZNF592, IRF7, OTUD7B, RAB2A, AP1S1, NCOA4, ABCF1, COMMD7, CDX2, DMAC2, PTPN9, NOTCH3, RNF144A, RBM15B, BTG2, ERF, SPPL3, RPS23, HCFC1, SCRT1, ATP6V1B2, HLA-B, SIGMAR1, SYT13, TUBB4A, PINK1, C4A, COL15A1, HGS, F2RL1, PIEZO1, NFKB2, ALG2, ZNF593, MED12, DVL3, NME2, PHYHD1, ATF5, ASAH1, ANXA9, DPP6, MECR, WWC1, YTHDF2, DDX11, ANKS6, LBH, SNX6, YWHAQ, KHSRP, TRIM25, COA8, HEPACAM2, UBAP2, DNAJA2, AKAP8, MYO1C, DOT1L, PRLR, ATP5F1B, ABCC8, ETHE1, CAMKK2, TADA3, RTF1, SMAD1, TTLL3, IFITM1, MYT1L, SFRP5, C1QTNF1, MAN1B1, NEUROD1, PRKAR1A, PRKRA, NPNT, POLD4, ASCL2, IMP3, NUCLEOLIN, FARSA, POLDIP3, CA10, SLC16A9, CX3CL1, SLC6A17, TRIM38, ZNF469, USP11, CDC37, SKP1, RBM39, EIF4E1B, ZP1, ACTR1A, WDR5, TAGLN3, ERH, CAMK2B, GLO1, KIAA0232, CCT2, E2F7, ZNF704, RALA, INPPL1, BUD23, CAMK1, AMBRA1, SAP18, EGLN2, RUVBL2, SMG5, APBA2, AIF1, SYNPO, BTF3, SDF2, KIAA1191, HNRNPUL1, CTNNBIP1, PAWR, PRRC2A, SLC12A7, CHPT1, SETD7, MORF4L2, MAGED2, RNF25, FZD2, SMARCA4, E2F3, SNRNP70, MRTFA, DACH2, GTF2IRD1, CXXC5, PKHD1, PLA2G10, RHOG, MAN2B1, HEYL, MAF1, PBX1, FKBP8, NR1H4, DHRS7B, TGIF2, ABCG1, NUP88, PIP4P2, RBM14, ZNF207, KLHDC8A, RBPMS2, TCIM, SPOP, BAZ2A, MGP, NR1H2, CHN1, H1-2, GREM2, NFYC, SKIC2, DNAJC1, ITGB6, RAB6A, NAALADL2, RALY, MSX2, TAF6, ENC1, SSU72, CLCN6, BMP5, LUC7L2, MXRA5, TBL1Y, OLFM1, MPV17L2, PRRX1, PARP10, BCL3, PSMD2, SUPT4H1, MAP3K5, HMG20B, COL9A2, SMO, RAB27A, MUC1, HNRNPR, PIGS, NRM, ERG, EIF4H, DNM2, HMGA1, HNRNPAB, CRK, TANK, CC2D1A, MED15, ALKBH2, SHROOM3, PRSS3, NSG2, IRF5, SMARCB1, MMP2, S1PR3, TXNL1, SSB, NEK4, AIMP2, CDH13, YAP1, EXOSC5, LDHA, USP16, E2F1, RPS2, SLC9A1, ERBB2, RELA, SDF4, PIWIL2, KCNA3, C6, AGT, RASD1, CCNH, HEXIM1, SAFB, ZNF215, ESYT1, MED1, LMNA, DDX25, ESRRA, TGIF1, ATP2B4, FHL3, GRIN2A, GHSR, MNT, SRPK1, WDR87, GMCL1, FEV, CDC6, IFI16, MCM3, NR5A2, HES4, TM9SF1, TRPV4, ARL8A, MED31, PGD, ARRB1, NAA60, C11orf58, TCIRG1, PLCB4, TAPBP, SMAD6, CHMP1A, CIC, SMARCC1, FLII, GGNBP2, GSPT1, THUMPD3, GCSH, REL, GATA2, SELENOT, CAMK1D, DIDO1, CNBP, ADRB1, CTNND1, GRB2, PPRC1, SRSF8, C15orf40, BCKDK, MYBBP1A, ETS1, GTF2H4, NSD3, EBPL, BCL6, CDC34, ATF3, PIM1, PTRH2, SZT2, BAX, TRAF7, TRIM32, SREBF2, NFKBIB, MKNK2, MICAL2, ZBTB7A, INSM1, AKNA, CTDSP1, ACTR1B, TAF11, SFPQ, TRIM31, PIR, PSMD3, COX7A2L, APH1A, DDX5, HSPA8, JUP, ALDH1A2, SEPHS2, TTYH3, TMEM45B, BAZ1A, TRADD, APP, LAMA2, MPZL1, ESRP2, POU6F2, MMP11, OVOL1, SLC4A2, CAST, MYD88, HIRA, CDK9, EIF4G1, PNMA2, POLD1, NFKBIL1, IRAK1, SMARCD1, HNRNPC, RNF40, SLC22A16, WDR1, LEPR, HAMP, ZNF667, IGF2, ZMIZ2, MTA2, ATCAY, TNIP1, HIF1A, PSMB10

Column: 13059_2019_1713_MOESM2_ESM.xlsx-Betw_DN-Unnamed_10
Caption: regulatory changes that are invisible to current analytical approaches. Thus, we generated healthy and T**2**  MSigDB enrichments for gene sets with altered centrality. (XLSX 14300 kb)
Genes (442): MMP11, FKBP8, POLD4, RHOG, COA8, FDX1, SMARCD1, NOTCH3, PTPN22, HEXIM1, AMBRA1, TTYH3, IRF7, MAN1B1, HAP1, BUD23, HES4, TRADD, RELA, RBM39, CC2D1A, SEPHS2, SMAD6, CCNE1, MAF1, ATF3, TFE3, SDF2, DACH2, ENC1, CAMKK2, APH1A, MYD88, CXXC5, IRF5, BAZ2A, TUBB4A, F2RL1, TGIF1, CHMP1A, ZC3H12A, TNIP1, TANK, SUPT4H1, GRB2, CTNND1, PARP10, HNRNPAB, ZNF592, TCF3, ZNF677, ETS1, RUNX1, YLPM1, MSX2, POLDIP3, DPP6, ZNF524, LSM14A, EGLN2, TCIRG1, RTF1, CNBP, RNF40, PIP4P2, PIGS, CHN1, DLK1, EIF4E1B, GRIN2A, LMO4, TM9SF1, LMNA, RBM15B, SELENOT, TRIM32, MGP, SDF4, E2F7, SHROOM3, RBPMS2, AIMP2, ZNF710, COMMD7, ZBTB42, ZNF219, NPNT, CCNH, REL, NUCLEOLIN, FEV, ALDH1A2, CHST1, ZNF200, LAMA2, IRAK1, SAP18, HAMP, SKP1, TAF6, MXRA5, SIGMAR1, POLR2H, MNT, FRMD8, HEPACAM2, YDJC, GHSR, GGNBP2, CDX2, CAVIN1, WWC1, SNX6, JUP, SYNPO, E2F1, BTG2, PSMD7, TACO1, TCIM, BCL3, PRDM16, TRIM5, TAGLN3, MAP3K5, IARS1, ERF, MYO1C, GCSH, SLC6A17, IFITM1, LBH, HNRNPUL1, TP53INP2, SCRT2, PAWR, NFKB2, SCRT1, IFI16, PHYHD1, CBX4, SIRT7, MMP2, USP11, RALY, DDX25, AP1S1, MKNK2, ITGB6, NR1H4, MPV17L2, SRCAP, LDHA, SOD2, KCNS3, DNM2, IMP3, ESYT1, SRSF9, MUC1, ASCL2, LEPR, RASD1, ASAH1, SZT2, TRAF7, ANKS6, ERBB2, TICAM1, GTF2IRD1, SNCA, COL15A1, HCFC1, KIAA1191, SYT13, H1-2, GREM2, CTHRC1, TMEM45B, TTLL3, YWHAQ, EPOP, SFRP5, HMGA1, CX3CL1, ATF5, TRIM25, OLFM1, HGS, EIF4H, WDR5, ATP5F1B, SLC16A9, PNRC1, NAALADL2, SLC4A2, TAF11, NFKBIL1, PTPN9, ELK3, MPZL1, HIF1A, ZNF205, CHPT1, EXOSC5, DDX11, UBA7, CTDSP1, ZP1, PPM1G, SIX2, SMARCA4, MECR, MRTFA, FLII, POLD1, PLA2G10, BAZ1A, ARL8A, ATP6AP2, CDC34, TCEAL4, XRCC6, PRSS3, MED15, IGF2, ANXA7, SAV1, TBL1Y, SRPK1, AKAP8, RPS2, C1orf198, COX7A2L, HSBP1, CAST, BMP5, NME2, DHRS7B, SMG5, THUMPD3, SLC12A7, SAFB, ATP6V1B2, PSMB10, ACTR1A, EIF4E2, ZBTB45, NEUROD1, MED12, ESRRA, ATCAY, PSMD2, DIDO1, NSD3, ACTR1B, NFE2L2, TGIF2, TMEM203, ZNF611, HNRNPR, PLCB4, ZNF215, DNAJA2, CDC37, ZNF667, GLO1, DOT1L, ALKBH2, HSPA8, PINK1, ARRB2, UBAP2, CDK9, SREBF2, ABCF1, CAMK1, BCAR1, SSB, RBM14, MICAL2, TXNL1, RPS23, ERH, SFPQ, ESR1, PIM1, MED31, EBPL, PSMD3, VPS72, SLC22A16, CAMK1D, YAP1, C15orf40, PRRC2A, BTF3, SAFB2, GSPT1, C4A, BCKDK, SEMA3E, NOSTRIN, APBA2, CA10, ETHE1, RNF144A, RAB2A, HEYL, PPRC1, ESRP2, RAB11B, CLCN6, SMARCC1, AIF1, THOC5, YTHDF2, RALA, KCNA3, KCNH1, SETD7, C1QTNF1, PIEZO1, TRIM9, AKNA, PIWIL2, MED1, CDH13, ALG2, ARRB1, TRIM31, ZBED6, CTNNBIP1, MATR3, MAGED2, NUP85, HIRA, HNRNPC, CDC6, PRLR, HSF1, ZBTB7A, CTNNA2, PIR, MECP2, PTRH2, NRM, ADRB1, ZNF207, PIH1D1, NEK4, EDC3, DNAJC1, PCSK1, USP16, NCOA4, DMAC2, BCL6, PROSER1, NR1H2, E2F3, COL9A2, PRKAR1A, C6, ATP2B4, ABCG1, MORF4L2, PRKRA, APP, SLC9A1, CRK, TRPV4, PNMA2, FZD2, KIAA0232, MCM3, JUN, SMO, ERG, TAPBP, OTUD7B, SSU72, SRSF8, KARS1, SMARCB1, NSG2, NAA60, INSM1, RNF25, TRIM38, SPOP, KLHDC8A, GATA2, WDR1, GMCL1, HLA-B, CAMK2B, RUVBL2, ZNF704, NUP88, MAN2B1, CCT2, RAB27A, LUC7L2, DDX5, KHSRP, SMAD1, OVOL1, NFKBIB, TADA3, ZNF593, PKHD1, AGT, DVL3, RAB6A, FHL3, GTF2H4, PRRX1, MTA2, SNRPN, EIF4G1, PBX1, C11orf58, BAX, ZMIZ2, FARSA, HMG20B, ANXA9, MYT1L, INPPL1, TRIM26, SNRNP70, NFYC, SPPL3, S1PR3, POLR2A, MYC, CIC, NR5A2, MYBBP1A, PGD, POU6F2

Column: 13059_2019_1713_MOESM2_ESM.xlsx-Betw_DN-Unnamed_11
Caption: regulatory changes that are invisible to current analytical approaches. Thus, we generated healthy and T**2**  MSigDB enrichments for gene sets with altered centrality. (XLSX 14300 kb)
Genes (442): POLR2H, XRCC6, POLR2A, TAGLN3, E2F1, NUP85, C11orf58, CC2D1A, TRAF7, CX3CL1, CTNNA2, SIX2, PINK1, HGS, USP16, MPV17L2, SCRT2, MATR3, POLDIP3, POU6F2, COX7A2L, BUD23, CDC37, PPM1G, ERF, BMP5, TRIM9, THOC5, MYD88, RELA, NSG2, H1-2, PIR, SSB, E2F3, SEMA3E, PRSS3, HSPA8, TTYH3, CDH13, THUMPD3, IFI16, RNF40, RALY, APBA2, CAVIN1, RAB6A, NSD3, GTF2H4, ZBED6, EDC3, MNT, SRSF8, MED15, NUP88, BTF3, E2F7, TRIM31, MYBBP1A, RHOG, NAALADL2, RBM15B, WDR5, SCRT1, HMG20B, CRK, TCEAL4, RASD1, TTLL3, NR1H2, WWC1, ERH, S1PR3, SKP1, COL15A1, ZNF704, MMP2, TRIM25, ZNF667, HMGA1, TBL1Y, ALKBH2, IMP3, OVOL1, TRIM32, PRLR, ASAH1, IARS1, RALA, PHYHD1, SMARCA4, SNCA, CTNND1, HNRNPC, BAX, DVL3, GTF2IRD1, COL9A2, CHPT1, SPOP, UBA7, ETS1, CHN1, KLHDC8A, CTNNBIP1, CCT2, NFKBIL1, ZNF592, SDF2, CBX4, ENC1, TRIM38, FZD2, FDX1, MAN2B1, CTDSP1, FKBP8, AMBRA1, BCKDK, MMP11, NFYC, ADRB1, NEK4, GATA2, MXRA5, PAWR, NR1H4, CDK9, EPOP, PCSK1, EXOSC5, MECP2, ZNF469, REL, FARSA, CDC34, LMO4, CDC6, NOSTRIN, TACO1, EIF4E2, ETHE1, PRKAR1A, PTRH2, IGF2, RAB11B, DNAJA2, MYC, SSU72, AIF1, ATP5F1B, C15orf40, RBM39, SLC22A16, PGD, MPZL1, SNX6, RAB27A, ZNF611, GGNBP2, SOD2, ERBB2, TGIF2, MGP, PSMB10, MUC1, SMAD6, IFITM1, KCNS3, ESR1, CLCN6, C4A, GMCL1, EIF4E1B, SMG5, IRF5, PIWIL2, MAP3K5, ARL8A, ZBTB42, EIF4H, TICAM1, HLA-B, ATP6V1B2, ALG2, TM9SF1, SMAD1, MYT1L, MED1, GSPT1, SDF4, MKNK2, RTF1, DDX25, AP1S1, SELENOT, ESRRA, DDX5, HAMP, MRTFA, HSBP1, HEXIM1, TGIF1, NRM, SAFB2, PNMA2, SMO, TCF3, WDR1, ZNF219, OLFM1, TAPBP, KHSRP, NFE2L2, TNIP1, MAGED2, PIGS, EBPL, YLPM1, KCNH1, JUP, EGLN2, TANK, ZNF205, NR5A2, SUPT4H1, ZNF207, AIMP2, APH1A, TFE3, ATF3, ZBTB45, ZNF598, YAP1, PROSER1, F2RL1, CAMKK2, C1orf198, BTG2, ZNF215, AGT, COA8, PSMD7, ARRB1, SYT13, ZNF710, PBX1, NOTCH3, YTHDF2, PIEZO1, ZNF524, ARRB2, LEPR, MECR, BCL3, HEPACAM2, MSX2, SNRNP70, ATCAY, CAMK1D, MAF1, GCSH, SRCAP, SLC6A17, RUVBL2, ERG, CAST, RBPMS2, CNBP, SIGMAR1, BCAR1, SRSF9, CCNH, LMNA, PLCB4, PARP10, OTUD7B, FRMD8, CIC, HIF1A, EIF4G1, ANXA9, BAZ1A, NUCLEOLIN, YWHAQ, SREBF2, GRIN2A, C1QTNF1, CHST1, CTHRC1, HSF1, IRAK1, GREM2, TP53INP2, SLC4A2, TMEM45B, SMARCD1, VPS72, ASCL2, HIRA, LDHA, SPPL3, TUBB4A, TXNL1, PKHD1, TRADD, DACH2, SAFB, IRF7, NEUROD1, TCIM, TRIM26, NAA60, GHSR, POLD1, CA10, RUNX1, ALDH1A2, PTPN22, MED31, SIRT7, ZNF444, GLO1, HNRNPUL1, PSMD2, APP, MICAL2, AKNA, YDJC, SETD7, ZP1, LAMA2, ZC3H12A, SHROOM3, NCOA4, RPS2, SFPQ, POLD4, PLA2G10, SAP18, ANKS6, DLK1, INPPL1, PRKRA, KARS1, LBH, LSM14A, HNRNPAB, CXXC5, MED12, PRDM16, SNRPN, DNM2, NME2, USP11, DOT1L, RNF144A, SZT2, ESRP2, HAP1, PRRC2A, ZNF200, ATP6AP2, CAMK2B, TCIRG1, SMARCC1, SFRP5, HEYL, UBAP2, NFKBIB, MORF4L2, SRPK1, HES4, DDX11, C6, PIM1, DIDO1, ZNF593, SKIC2, DMAC2, ATF5, CDX2, BCL6, MTA2, RPS23, FEV, JUN, ZNF552, ZBTB7A, DPP6, TAF6, DNAJC1, HCFC1, SYNPO, TRPV4, ITGB6, SAV1, CHMP1A, COMMD7, RAB2A, ABCG1, MCM3, PRRX1, ZMIZ2, ATP2B4, KIAA0232, RNF25, AKAP8, KCNA3, SLC16A9, INSM1, PSMD3, DHRS7B, SLC9A1, MAN1B1, NPNT, CCNE1, PIH1D1, MYO1C, ESYT1, PTPN9, TRIM5, LUC7L2, GRB2, TAF11, PPRC1, SMARCB1, FLII, TADA3, NFKB2, ANXA7, SLC12A7, SEPHS2, FHL3, BAZ2A, PNRC1, HNRNPR, RBM14, PIP4P2, ELK3, KIAA1191, CAMK1

Column: 13059_2019_1713_MOESM2_ESM.xlsx-Betw_DN-Unnamed_12
Caption: regulatory changes that are invisible to current analytical approaches. Thus, we generated healthy and T**2**  MSigDB enrichments for gene sets with altered centrality. (XLSX 14300 kb)
Genes (440): ZNF598, ZNF469, RNF144A, PAWR, GRB2, NPNT, SZT2, TRAF7, S1PR3, KIAA0232, BAX, ATP2B4, POLD1, ATF3, HMG20B, ZNF704, PIM1, PIP4P2, NFKB2, HSPA8, CDH13, DOT1L, COMMD7, CAMK1D, PRSS3, BCL6, PRRX1, TRIM26, KIAA1191, BTG2, ZNF207, CTDSP1, SAFB2, RNF25, ATCAY, APP, SUPT4H1, SLC6A17, RUVBL2, HAP1, LSM14A, HNRNPAB, PCSK1, DLK1, MPV17L2, GREM2, HEXIM1, COL9A2, RHOG, ZBED6, LAMA2, CDK9, HIRA, ASAH1, CHMP1A, MRTFA, RBM39, MECR, FARSA, EIF4G1, CA10, RAB2A, WDR1, SRSF8, NR1H2, NFKBIB, PBX1, MTA2, ESYT1, LUC7L2, SETD7, ZNF710, CHST1, NUP85, NCOA4, NEUROD1, ZNF205, TMEM45B, DNAJA2, COA8, ESR1, C4A, MATR3, SPPL3, MAP3K5, GLO1, UBAP2, MAF1, PIH1D1, MXRA5, CDC37, ZNF552, EXOSC5, PNRC1, BCL3, NUCLEOLIN, MED12, WDR5, RAB6A, TGIF2, BAZ2A, MAGED2, CIC, TRIM9, CAVIN1, FKBP8, ETHE1, FRMD8, FLII, MYBBP1A, TCIRG1, TRIM5, PGD, AIMP2, RAB27A, E2F1, LDHA, NFE2L2, POLD4, MAN2B1, MMP11, ZNF593, DDX25, CDC34, RUNX1, DMAC2, MYD88, PPRC1, TAF11, GGNBP2, APBA2, MUC1, FZD2, PIEZO1, SLC22A16, MORF4L2, IRF5, AP1S1, KHSRP, FDX1, HES4, ZNF215, EIF4E2, REL, MCM3, EIF4H, ZNF444, E2F7, TRPV4, LEPR, GHSR, ERBB2, FEV, ZNF611, ZNF524, JUN, MED31, ACTR1A, SPOP, E2F3, ASCL2, NAALADL2, SLC4A2, ETS1, GSPT1, USP16, PSMB10, TAF6, CDX2, TP53INP2, C1QTNF1, ITGB6, SKIC2, PTRH2, TMEM203, SMARCC1, KCNS3, NME2, MNT, PIWIL2, TNIP1, ZNF311, PLA2G10, TCEAL4, EPOP, TICAM1, PINK1, BCAR1, GTF2H4, CC2D1A, BAZ1A, SEPHS2, SYT13, ZBTB42, SEMA3E, DACH2, SRCAP, SIRT7, CX3CL1, VPS72, ESRRA, CTNNA2, CTHRC1, IFITM1, SLC16A9, HIF1A, ANXA9, ZMIZ2, F2RL1, SIX2, HGS, SMAD1, RBPMS2, SRSF9, HAMP, ALDH1A2, PRKRA, SAP18, CLCN6, INPPL1, ZC3H12A, TADA3, SELENOT, CBX4, AMBRA1, EBPL, CCNH, ERG, SREBF2, IRF7, NEK4, POLR2A, RPS2, RTF1, NOTCH3, MED1, ENC1, SRPK1, ATF5, HNRNPC, PTPN22, SMG5, OTUD7B, RELA, CTNNBIP1, TGIF1, YWHAQ, MSX2, ZP1, SCRT2, PSMD2, OLFM1, ARL8A, C1orf198, ZNF667, CXXC5, ZNF219, HNRNPR, OVOL1, PROSER1, NSD3, CDC6, POLR2H, PIR, NUP88, CTNND1, SCRT1, INSM1, PPM1G, HNRNPUL1, SYNPO, ZNF677, DHRS7B, SMO, HEYL, SIGMAR1, AKAP8, DNM2, PRDM16, PKHD1, SMARCA4, APH1A, WWC1, CRK, ATP5F1B, YDJC, MYC, AIF1, ERH, COX7A2L, TANK, TAPBP, TCIM, NAA60, TCF3, RBM14, H1-2, THUMPD3, POU6F2, RNF40, LMO4, SNRNP70, NFYC, PRKAR1A, SAFB, BMP5, ANXA7, CAMK2B, KARS1, MECP2, GTF2IRD1, TFE3, SMARCD1, CAMKK2, RASD1, CAMK1, RAB11B, TACO1, IFI16, IARS1, DDX5, SNRPN, MED15, PNMA2, TAGLN3, CAST, TRADD, PARP10, PTPN9, SFPQ, GCSH, C6, COL15A1, ARRB1, NR1H4, C11orf58, UBA7, SLC9A1, DIDO1, SNCA, GMCL1, THOC5, DVL3, CNBP, TXNL1, EGLN2, MICAL2, KCNA3, BTF3, HEPACAM2, DDX11, TBL1Y, RBM15B, IRAK1, SSB, PIGS, KLHDC8A, YLPM1, JUP, SAV1, CCT2, ZBTB7A, GRIN2A, KCNH1, ARRB2, SMARCB1, SDF4, ZNF592, HMGA1, IGF2, HCFC1, TRIM38, YTHDF2, XRCC6, WDR87, MPZL1, SNX6, YAP1, RALY, LBH, GATA2, SKP1, FHL3, PSMD3, TRIM25, ESRP2, SMAD6, SFRP5, MKNK2, ALKBH2, SHROOM3, HSBP1, NRM, PRRC2A, NSG2, NR5A2, SDF2, EDC3, AGT, CHN1, ZNF200, BUD23, ERF, TM9SF1, TRIM32, MYT1L, HSF1, TRIM31, MYO1C, TTLL3, RPS23, USP11, PRLR, POLDIP3, MMP2, NOSTRIN, IMP3, BCKDK, PSMD7, NFKBIL1, SSU72, ATP6AP2, PLCB4, RALA, SLC12A7, ZBTB45, ELK3, SOD2, PHYHD1, TUBB4A, MAN1B1, HLA-B, CCNE1, CHPT1, DNAJC1, ATP6V1B2, DPP6, TTYH3, MGP, LMNA

Column: 13059_2019_1713_MOESM2_ESM.xlsx-Betw_DN-Unnamed_13
Caption: regulatory changes that are invisible to current analytical approaches. Thus, we generated healthy and T**2**  MSigDB enrichments for gene sets with altered centrality. (XLSX 14300 kb)
Genes (434): PCSK1, KCNS3, MAGED2, PARP10, SMAD6, HNRNPAB, MRTFA, CTHRC1, ETHE1, BAX, AKAP8, DPP6, BCAR1, SMARCA4, TFE3, ZNF710, MED31, EIF4H, BCKDK, GMCL1, TRIM9, CXXC5, RALA, IRF7, EGLN2, SFRP5, ANXA7, TGIF1, CAMK1D, HIF1A, MPV17L2, ZNF611, ZBTB42, MAP3K5, ETS1, CHPT1, JUN, PAWR, CRK, CA10, DDX25, ZNF598, MYBBP1A, ELK3, AIF1, MECR, ATF3, GATA2, GHSR, HNRNPC, RHOG, FHL3, MYO1C, CCNE1, TGIF2, ACTR1B, CDC6, RTF1, COL9A2, YTHDF2, TRIM31, ARRB2, TAF11, SLC12A7, BAZ2A, PINK1, SNRNP70, ZBTB7A, CHN1, SNRPN, RELA, BCL6, CDH13, DDX5, THUMPD3, PKHD1, BMP5, YAP1, RUNX1, CIC, POLR2A, TANK, DOT1L, SRSF8, TTYH3, NR1H4, PIEZO1, CLCN6, LMO4, TRPV4, MATR3, MICAL2, CCNH, HES4, DLK1, NFYC, TRIM5, SPOP, APBA2, WDR87, GREM2, PIGS, TADA3, NUCLEOLIN, NOTCH3, ZNF524, APP, INPPL1, PRDM16, ZNF311, CNBP, NFKBIL1, EIF4E2, E2F7, ARRB1, HAP1, MGP, NAALADL2, SIX2, GCSH, SLC4A2, TCIM, KARS1, HMGA1, APH1A, SRSF9, SRCAP, WDR1, GTF2IRD1, HAMP, S1PR3, EXOSC5, AP1S1, E2F3, NSG2, HEXIM1, MSX2, SZT2, BTF3, FRMD8, JUP, PIM1, CDX2, RNF40, TAGLN3, SHROOM3, PIP4P2, HNRNPUL1, CTNND1, WWC1, SDF2, SLC22A16, RALY, ATF5, SYT13, NUP85, SOD2, GTF2H4, SIRT7, THOC5, POLD1, BUD23, TCIRG1, RBM39, NCOA4, MMP2, SLC6A17, DNAJA2, CDC34, POLD4, NFKB2, AMBRA1, FKBP8, PIH1D1, NR1H2, CAMK2B, XRCC6, SETD7, PRRX1, C15orf40, USP11, C4A, EIF4G1, MED1, ARL8A, KLHDC8A, HIRA, ESRRA, PROSER1, HGS, PTRH2, SUPT4H1, GRIN2A, TRIM26, MMP11, LEPR, SEMA3E, LBH, FEV, CAVIN1, PTPN22, NR5A2, ERH, MORF4L2, KIAA1191, WDR5, SFPQ, FLII, EBPL, GRB2, GLO1, ESRP2, PSMB10, PNMA2, IFI16, TNIP1, CBX4, SAV1, RBM14, RAB27A, SAP18, KHSRP, SCRT2, TP53INP2, RNF144A, PLCB4, PHYHD1, DACH2, NME2, SMO, NFKBIB, CDC37, UBAP2, TRAF7, SLC9A1, HMG20B, TRIM32, MAN1B1, TAPBP, NEUROD1, TMEM203, TXNL1, PTPN9, PRKRA, KIAA0232, PSMD2, MNT, HLA-B, RBPMS2, CAMK1, HSPA8, ZNF444, SMG5, ZNF469, SEPHS2, TRIM25, C6, UBA7, DNAJC1, FZD2, FARSA, RPS2, PBX1, ENC1, TRIM38, PPM1G, ITGB6, CAMKK2, SLC16A9, ZMIZ2, TTLL3, EIF4E1B, DVL3, MED15, ZNF667, RAB11B, IFITM1, ZNF200, LSM14A, CTDSP1, EDC3, ZNF592, CTNNBIP1, ZNF704, BTG2, PRLR, CAST, PRKAR1A, SREBF2, NEK4, RASD1, RAB6A, DHRS7B, VPS72, NFE2L2, USP16, SDF4, ZNF593, TCF3, DNM2, NAA60, NUP88, ZNF677, SIGMAR1, TM9SF1, DDX11, SNX6, ALDH1A2, POLR2H, IRAK1, ZBTB45, KCNA3, ZP1, RBM15B, RNF25, YWHAQ, SSB, MED12, OLFM1, SYNPO, NRM, SRPK1, FDX1, REL, TAF6, CX3CL1, KCNH1, LAMA2, SCRT1, IRF5, PSMD3, ATCAY, MYC, PRSS3, CTNNA2, ATP6V1B2, MAN2B1, SKP1, LDHA, GGNBP2, TICAM1, TCEAL4, TUBB4A, RUVBL2, ASAH1, RPS23, C1QTNF1, ERF, ASCL2, SSU72, SELENOT, ERBB2, ESR1, MYT1L, MXRA5, MTA2, SNCA, MKNK2, LMNA, CDK9, PIWIL2, ATP2B4, NSD3, SPPL3, PPRC1, BAZ1A, COA8, IGF2, GSPT1, CHST1, MECP2, OVOL1, HNRNPR, CHMP1A, MPZL1, SKIC2, PSMD7, YLPM1, ZNF552, HSBP1, SMARCD1, HSF1, E2F1, PRRC2A, HEPACAM2, ERG, SAFB, ZNF215, COX7A2L, TACO1, MCM3, CCT2, SMARCC1, COMMD7, RAB2A, POU6F2, NOSTRIN, MYD88, POLDIP3, MUC1, SMARCB1, H1-2, SMAD1, BCL3, ZNF205, LUC7L2, TRADD, C11orf58, NPNT, MAF1, SAFB2, ATP5F1B, ZNF207, ZC3H12A, DIDO1, OTUD7B, ESYT1, TMEM45B, HEYL, IARS1, COL15A1, PLA2G10, ZBED6, PIR, ATP6AP2, CC2D1A, ZNF219, PNRC1, IMP3, INSM1, PGD, YDJC, HCFC1, F2RL1

Column: 13059_2019_1713_MOESM2_ESM.xlsx-Betw_DN-Unnamed_14
Caption: regulatory changes that are invisible to current analytical approaches. Thus, we generated healthy and T**2**  MSigDB enrichments for gene sets with altered centrality. (XLSX 14300 kb)
Genes (424): BAZ2A, RPS2, TTLL3, ZNF200, RBM14, ZBED6, IARS1, HEYL, CCNH, COX7A2L, PRKAR1A, SPOP, RBM15B, BCAR1, CTDSP1, TBL1Y, FHL3, PSMD3, IRAK1, NUP88, ZNF215, CIC, TRADD, PKHD1, RHOG, OLFM1, MED12, NPNT, HMGA1, BAX, SOD2, TRIM32, HEPACAM2, MKNK2, CAMKK2, SETD7, SIGMAR1, PSMB10, MRTFA, RELA, IFITM1, PTPN22, ATF3, C1QTNF1, RUVBL2, ZNF205, KARS1, HIRA, GRIN2A, KLHDC8A, AKNA, SLC6A17, PNMA2, PRLR, NAALADL2, RBM39, EGLN2, NFKB2, ZNF207, ZNF524, PINK1, TFE3, DLK1, KCNH1, DACH2, TMEM203, TRPV4, CCT2, DVL3, XRCC6, NOSTRIN, NFKBIB, MED15, IRF5, RPS23, MYO1C, PNRC1, ZNF677, ETS1, SNCA, EIF4G1, SRSF9, F2RL1, SDF4, RNF40, LSM14A, YTHDF2, TRIM9, PRKRA, SEMA3E, SMO, ERG, PSMD7, CX3CL1, NAA60, MGP, SFPQ, ZNF592, GTF2H4, PHYHD1, TCEAL4, ZNF667, GLO1, ARRB2, TXNL1, SRPK1, SCRT1, HNRNPC, HAP1, SAP18, KCNS3, HNRNPUL1, CAMK1D, PIR, TICAM1, SKP1, SAFB, FRMD8, PROSER1, NFKBIL1, COL9A2, FARSA, MAN2B1, TRIM5, DNM2, TRIM25, HSBP1, MYT1L, OTUD7B, TTYH3, MORF4L2, SIX2, NCOA4, ESRP2, TRAF7, ESYT1, PIEZO1, ELK3, SAV1, YWHAQ, SSU72, MYBBP1A, ZBTB42, E2F1, TUBB4A, RUNX1, SFRP5, DDX5, ASCL2, C1orf198, NFE2L2, TNIP1, NFYC, PRRX1, CHPT1, UBAP2, EIF4E2, ATP5F1B, CTHRC1, FKBP8, ARL8A, APP, EIF4H, SMG5, WWC1, DHRS7B, ZBTB45, DNAJA2, SLC4A2, ERBB2, BMP5, REL, USP16, POLR2H, SELENOT, CBX4, ATCAY, NEUROD1, SYNPO, THOC5, ERH, GREM2, NME2, CA10, SMARCC1, LDHA, ETHE1, SCRT2, YDJC, ATP6V1B2, HCFC1, SNRPN, PCSK1, MMP11, GMCL1, TCF3, KCNA3, BCL6, ESR1, RAB11B, ZBTB7A, PBX1, COA8, COL15A1, TRIM38, SLC9A1, PRDM16, THUMPD3, INSM1, HSPA8, IRF7, SZT2, ZC3H12A, MAP3K5, TCIRG1, MNT, NR1H2, TRIM26, MUC1, SLC12A7, LMNA, BCL3, DPP6, KIAA1191, NSD3, EBPL, SEPHS2, DDX25, FEV, SAFB2, NSG2, MYD88, SLC16A9, MCM3, CDK9, PPRC1, INPPL1, ERF, SPPL3, BTF3, NEK4, HAMP, EDC3, SNX6, POLR2A, MAN1B1, USP11, POU6F2, MMP2, IGF2, SMAD1, GATA2, HGS, PIH1D1, GGNBP2, HNRNPR, ZNF552, EXOSC5, RNF144A, HLA-B, BUD23, WDR87, TRIM31, MYC, CTNND1, SDF2, RTF1, S1PR3, PRRC2A, CTNNA2, BTG2, TGIF2, RASD1, PRSS3, MSX2, IMP3, KIAA0232, ARRB1, CHMP1A, HIF1A, TAPBP, CAST, SMARCB1, ZNF598, MAGED2, CRK, MECR, PIM1, FDX1, ATP6AP2, SYT13, FZD2, RNF25, TAF11, SIRT7, SMAD6, CDC6, ZNF710, MAF1, MED31, RAB6A, C6, TP53INP2, MPZL1, MTA2, YLPM1, CLCN6, LMO4, PLA2G10, NR5A2, CAMK2B, PTRH2, HEXIM1, PLCB4, SHROOM3, EIF4E1B, ESRRA, NR1H4, ZNF219, RALA, ZNF444, ZNF469, DIDO1, FLII, WDR1, ATF5, ZNF593, MICAL2, HMG20B, CHST1, PAWR, WDR5, RAB27A, NUCLEOLIN, ENC1, DNAJC1, SLC22A16, E2F3, ATP2B4, APH1A, NUP85, CAMK1, NOTCH3, SSB, SKIC2, MECP2, HSF1, POLDIP3, UBA7, POLD4, PIGS, LAMA2, OVOL1, LUC7L2, IFI16, MPV17L2, GTF2IRD1, E2F7, CCNE1, PIP4P2, CNBP, CDC37, BAZ1A, CDX2, H1-2, GSPT1, RAB2A, SREBF2, TAF6, PTPN9, HNRNPAB, RBPMS2, MXRA5, SRSF8, ZP1, POLD1, C4A, PARP10, CXXC5, MATR3, DDX11, SMARCD1, SRCAP, TM9SF1, MED1, JUN, TADA3, CTNNBIP1, CHN1, CAVIN1, TANK, GHSR, CDH13, TACO1, RALY, JUP, EPOP, ZMIZ2, CC2D1A, PPM1G, ITGB6, TAGLN3, LBH, NRM, ASAH1, TMEM45B, VPS72, AP1S1, PSMD2, PIWIL2, SMARCA4, SUPT4H1, TGIF1, SNRNP70, HES4, PGD, GRB2, YAP1, DOT1L, LEPR, KHSRP, CDC34, ZNF704, GCSH

Column: 13059_2019_1713_MOESM2_ESM.xlsx-Betw_DN-Unnamed_15
Caption: regulatory changes that are invisible to current analytical approaches. Thus, we generated healthy and T**2**  MSigDB enrichments for gene sets with altered centrality. (XLSX 14300 kb)
Genes (418): PGD, RASD1, EIF4E1B, TNIP1, CAMK2B, GATA2, YDJC, NOTCH3, JUN, RBM14, TAF6, C6, SAP18, FEV, NME2, LMO4, ERBB2, MMP11, SREBF2, FKBP8, BMP5, ZBTB45, PTRH2, OTUD7B, CBX4, EGLN2, LAMA2, YAP1, TRADD, MED15, POLR2H, KARS1, GHSR, NUP88, CCNE1, GRIN2A, ZNF611, DDX25, PIH1D1, TRIM31, MXRA5, HAP1, RAB27A, HMG20B, ESR1, KIAA1191, MECP2, TRIM38, SAFB, CIC, WDR5, DVL3, ZNF200, RUVBL2, CDC34, SEPHS2, IFITM1, TCIM, FLII, DHRS7B, H1-2, RHOG, ESRP2, YWHAQ, CAMK1, USP16, E2F7, RELA, PROSER1, ARRB1, LSM14A, MYD88, CAMK1D, HIRA, SMAD1, KLHDC8A, OVOL1, ESYT1, PIGS, PNRC1, ZNF593, TMEM45B, KIAA0232, SAFB2, NCOA4, SLC6A17, TXNL1, EXOSC5, MPV17L2, COA8, DACH2, TANK, NFKBIB, MED1, SNCA, EBPL, C11orf58, SIRT7, TCIRG1, PTPN22, CNBP, USP11, ARRB2, ZMIZ2, SETD7, EIF4H, COMMD7, CX3CL1, PIEZO1, KCNA3, NSG2, YTHDF2, TADA3, SPOP, IGF2, HSF1, ZBTB42, SFRP5, UBA7, HNRNPR, CTHRC1, ZNF524, SKP1, MUC1, MYBBP1A, MYO1C, CRK, TRIM32, CTNNA2, IARS1, SRCAP, PRKRA, TMEM203, KHSRP, GREM2, XRCC6, POLR2A, CA10, TBL1Y, SKIC2, NSD3, SFPQ, TAPBP, HEYL, CHST1, SMARCA4, KCNH1, GMCL1, PTPN9, EDC3, ATP2B4, CDX2, SOD2, ETS1, MAN2B1, GTF2IRD1, LUC7L2, ZNF469, DOT1L, SUPT4H1, JUP, PIR, GTF2H4, YLPM1, TUBB4A, PAWR, FHL3, PLA2G10, NEUROD1, ESRRA, IRF5, NPNT, SIGMAR1, MECR, SZT2, HMGA1, HSPA8, NRM, CCT2, RBPMS2, RPS2, ZNF205, HLA-B, CTDSP1, RNF25, NR1H2, NAALADL2, FZD2, NEK4, SIX2, THOC5, PNMA2, CCNH, SLC9A1, ZBED6, SMAD6, POLD1, DIDO1, SNX6, PCSK1, CTNND1, E2F3, TRIM26, ERH, CHMP1A, ERF, MYC, ZNF598, THUMPD3, NFKB2, PSMD7, BTG2, VPS72, MICAL2, SHROOM3, ATP5F1B, TRPV4, IMP3, BCAR1, HNRNPC, SMARCC1, ZNF215, HNRNPUL1, SYT13, COX7A2L, BUD23, DMAC2, RPS23, RBM39, GGNBP2, ENC1, TRAF7, PRLR, MPZL1, PRKAR1A, ATF5, ZNF710, TRIM5, NUP85, FDX1, LDHA, PIWIL2, C4A, MORF4L2, SLC16A9, E2F1, DNAJC1, NUCLEOLIN, PHYHD1, DNAJA2, TFE3, RBM15B, GRB2, CDC6, MCM3, CHN1, ZNF677, ITGB6, PLCB4, APP, SRSF9, HNRNPAB, FRMD8, MATR3, SMO, RAB2A, KCNS3, MSX2, TRIM25, RAB6A, C1QTNF1, NFE2L2, BCL3, MGP, RNF40, HIF1A, PKHD1, GSPT1, EIF4G1, SAV1, BAZ2A, NFKBIL1, ATP6V1B2, SSU72, CAMKK2, ATF3, DNM2, CDH13, ZNF552, RNF144A, ZNF207, SPPL3, CLCN6, PSMD2, PSMB10, ATP6AP2, TCF3, PSMD3, SEMA3E, POLDIP3, PIP4P2, CTNNBIP1, PIM1, ZNF444, SDF2, CC2D1A, GLO1, HSBP1, PRRX1, TP53INP2, PPRC1, LBH, SMARCB1, TTLL3, NAA60, SDF4, DPP6, SMARCD1, ZBTB7A, RALA, TICAM1, CAST, MMP2, MED12, TRIM9, BAX, POLD4, ERG, SCRT1, SRSF8, ZNF667, ZNF704, DLK1, MYT1L, RTF1, RUNX1, ZNF592, HEPACAM2, MAN1B1, TAF11, ELK3, FARSA, WDR1, TAGLN3, PRSS3, RAB11B, TTYH3, CXXC5, MKNK2, MAF1, NR1H4, INPPL1, ZC3H12A, SNRNP70, CDC37, IFI16, COL9A2, TGIF2, TM9SF1, REL, ZP1, TGIF1, BAZ1A, MED31, WWC1, SCRT2, SRPK1, PRRC2A, DDX11, UBAP2, ZNF311, POU6F2, MAGED2, ZNF219, IRAK1, TCEAL4, DDX5, C15orf40, NFYC, F2RL1, INSM1, PRDM16, PPM1G, LEPR, CDK9, NOSTRIN, HAMP, SLC22A16, SMG5, MNT, PINK1, IRF7, MRTFA, HEXIM1, SLC12A7, CAVIN1, LMNA, S1PR3, RALY, BCL6, PBX1, BTF3, COL15A1, SLC4A2, HCFC1, SELENOT, SNRPN, SYNPO, EIF4E2, PARP10, MTA2, OLFM1, NR5A2, SSB, HGS, GCSH, MAP3K5, ETHE1

Column: 13059_2019_1713_MOESM2_ESM.xlsx-Betw_DN-Unnamed_16
Caption: regulatory changes that are invisible to current analytical approaches. Thus, we generated healthy and T**2**  MSigDB enrichments for gene sets with altered centrality. (XLSX 14300 kb)
Genes (404): POLDIP3, ZNF598, SNCA, SZT2, TICAM1, ERG, RALY, ZNF200, BCKDK, GHSR, MTA2, SMG5, MED15, ZC3H12A, ZNF207, TACO1, GTF2IRD1, MYC, MSX2, POLD1, HIRA, CTNNA2, KCNA3, PTPN22, UBA7, SAP18, MECP2, RAB2A, SAFB2, SUPT4H1, MATR3, DIDO1, CHPT1, SMAD1, KCNH1, HMGA1, EDC3, TADA3, EIF4E2, DACH2, GATA2, PCSK1, SMARCC1, SHROOM3, HAP1, SLC6A17, NPNT, TCEAL4, MKNK2, PIWIL2, HEYL, SLC16A9, WDR5, RBM15B, HAMP, MICAL2, C15orf40, RNF144A, ATF3, HSF1, ATP5F1B, HNRNPUL1, C4A, NEUROD1, FDX1, TGIF2, CAST, FLII, GGNBP2, CDX2, DDX11, SAV1, PSMD2, ENC1, MECR, ERF, KCNS3, RHOG, TBL1Y, YDJC, RUNX1, POLD4, MED1, GTF2H4, MAP3K5, IRAK1, HCFC1, INPPL1, PRDM16, TFE3, SLC4A2, SPPL3, FARSA, SLC12A7, GRB2, RNF25, MMP11, POLR2A, NUP85, YAP1, CCT2, RBM39, YLPM1, EIF4H, CIC, TRIM9, MYT1L, SRSF8, ESR1, ZBTB45, GCSH, ZNF219, SKIC2, NFYC, MYO1C, YTHDF2, CLCN6, CAMKK2, IGF2, PRLR, TRADD, ETHE1, CAVIN1, LMO4, DNAJA2, TCIM, NFKB2, LAMA2, ZNF444, PARP10, YWHAQ, HSPA8, THUMPD3, GRIN2A, WDR87, GLO1, POLR2H, EBPL, SYT13, XRCC6, DDX25, SRCAP, SNRNP70, PKHD1, KARS1, BAX, IRF5, TRPV4, ZNF611, OLFM1, PNRC1, SMARCD1, SCRT2, SLC22A16, MYD88, TCF3, CCNE1, LSM14A, CX3CL1, NUCLEOLIN, SKP1, ARRB1, RAB27A, NAA60, MMP2, NUP88, DLK1, ARRB2, SELENOT, LBH, ZBTB42, SCRT1, PRRC2A, MAGED2, BCL3, LEPR, NOSTRIN, SDF2, SDF4, PSMD7, FKBP8, RBM14, SMO, CAMK2B, ELK3, PSMD3, SMARCB1, WDR1, PLA2G10, PIGS, ATP6V1B2, HNRNPC, OVOL1, ERH, C6, NFKBIL1, MGP, SLC9A1, PIH1D1, BMP5, KIAA1191, MPZL1, PHYHD1, CA10, CAMK1, MAF1, TMEM203, BCAR1, UBAP2, NR5A2, PPM1G, ZBTB7A, ZNF593, HMG20B, ATCAY, CBX4, RUVBL2, MED12, TRIM38, OTUD7B, HNRNPR, ASAH1, WWC1, ETS1, TRIM31, TTYH3, REL, NCOA4, SAFB, PRKAR1A, ERBB2, TMEM45B, TNIP1, ZNF704, SREBF2, RAB6A, JUN, GSPT1, TAF6, MPV17L2, TRIM26, SMARCA4, RNF40, CC2D1A, PIP4P2, PAWR, TCIRG1, BTF3, HEPACAM2, PSMB10, BUD23, CDC37, SFRP5, POU6F2, FZD2, RALA, NSG2, NFKBIB, ZNF524, HGS, PROSER1, CHN1, RAB11B, COL15A1, PIM1, CDH13, DHRS7B, TUBB4A, CXXC5, ATP6AP2, ATF5, PIEZO1, PINK1, ZNF710, ZNF592, BAZ2A, SNRPN, SYNPO, SRPK1, CDC34, E2F1, H1-2, NEK4, PTRH2, MUC1, PRKRA, IARS1, F2RL1, PBX1, SFPQ, INSM1, TM9SF1, NME2, SEPHS2, SOD2, TAPBP, NR1H4, CAMK1D, MAN1B1, CHMP1A, EXOSC5, HNRNPAB, COX7A2L, THOC5, USP11, DNM2, RELA, SIGMAR1, TP53INP2, LUC7L2, KIAA0232, HLA-B, HSBP1, MCM3, MED31, IMP3, SETD7, SPOP, FHL3, GREM2, COL9A2, NOTCH3, NFE2L2, IRF7, CRK, BCL6, BTG2, ZNF215, IFITM1, NRM, LMNA, ZMIZ2, SIRT7, GMCL1, SSU72, FEV, RPS2, MNT, TAF11, HIF1A, RPS23, PRSS3, PLCB4, PTPN9, DDX5, CTHRC1, RASD1, RBPMS2, CCNH, DNAJC1, ESRP2, TAGLN3, MYBBP1A, CTNNBIP1, USP16, ATP2B4, SMAD6, S1PR3, CDK9, TRIM32, TRIM5, KHSRP, TXNL1, ZBED6, CTDSP1, TANK, ZNF311, E2F3, MRTFA, RTF1, VPS72, NSD3, ZNF667, CDC6, ITGB6, SSB, SIX2, DVL3, PIR, TRIM25, C1QTNF1, SNX6, TRAF7, JUP, EIF4G1, TGIF1, NR1H2, ZP1, LDHA, EGLN2, E2F7, ESRRA, PPRC1, PGD, PRRX1, ZNF205, MAN2B1, DPP6, SRSF9, IFI16, HEXIM1, SEMA3E, TTLL3, MORF4L2
